Paper: PMC6524775
Source: Rummagene, which extracts columns of genes from supplementary tables. Genes are given as human symbols even where the study used another organism, and not in the table's order.

Column: v1.xml-Table_1-Unnamed_0
Genes (9): PTEN NFASC ATM CHEK2 PALB2 BRCA2 NBN TP53 BRCA1
